Paper: PMC7681225
Source: Rummagene, which extracts columns of genes from supplementary tables. Genes are given as human symbols even where the study used another organism, and not in the table's order.

Column: Supplementary_Data.xlsx-Sheet1-Table_SI_Top_differentially_expressed_genes_in_lung_cancer_tissues_compared_with_that_in_normal_tissues
Caption: with normal tissues (P<0.05 and |Log2FC| >2; Fig. 1A). The DEGs are shown in **Table SI**  Supporting Data
Genes (187): ABCA8 ABCC3 ABI3BP ACADL ACKR1 ADAMTS1 ADAMTS8 ADAMTSL3 ADH1B ADIRF ADRB1 AFF3 AGER AGTR1 AKAP12 ALKAL2 ANKRD29 ANLN ANOS1 AQP4 ARHGAP6 ARHGEF26 BCHE BTNL9 CA4 CALCRL CAV1 CAV2 CAVIN2 CCBE1 CCDC85A CD300LG CD36 CDCA7 CDH5 CDO1 CEACAM5 CFD CHRDL1 CLDN18 CLDN5 CLEC3B CLIC5 COL10A1 COL11A1 COL1A1 COL6A6 COMP CP CPB2 CRABP2 CST1 CTHRC1 CXCL13 CXCL14 CXCL2 CXCR2 CYP4B1 DACH1 DEFA1 ECRG4 EDNRB EMCN EZH2 FABP4 FAM107A FCN3 FGFBP2 FHL1 FIBIN FILIP1 FMO2 FOSB FOXF1 FRMD3 GCNT3 GIMAP8 GJB2 GKN2 GLB1L3 GNG11 GNLY GOLM1 GPIHBP1 GPM6A GPM6B GREM1 GRK5 HBA1 HBB HBEGF HCAR3 HHIP HS6ST2 IGSF10 IL33 IL33R IL6 INMT JAM2 JCAD KANK3 KCNK3 KCNT2 KIF26B KL KLF4 LDB2 LGSN LIN7A LRRK2 LRRN3 LYVE1 MAMDC2 MCEMP1 MFAP4 MME MMP1 MMP11 MMP12 MMRN1 MS4A15 MT1M MYZAP NCKAP5 OGN PALM2AKAP2 PCLAF PCOLCE2 PDK4 PEBP4 PIP5K1B PLAC9 PPBP PROM2 PSAT1 PTPRB RAMP3 RGCC RHOJ ROBO4 RTKN2 RXFP1 S100A12 S100A8 SCARA5 SCEL SCGB1A1 SCN7A SERTM1 SFTPA1 SFTPC SFTPD SGCG SIX1 SLC6A4 SLIT2 SNTN SOCS2 SOSTDC1 SOX7 SPINK1 SPOCK2 SPP1 SPTBN1 ST6GALNAC1 ST6GALNAC5 STX11 STXBP6 SULF1 TAL1 TCF21 TEK TGFBR3 THBD THBS2 TMEM100 TMPRSS4 TNNC1 TOP2A TOX3 UPK3B VEGFD WIF1 XDH ZBED2 ZBTB16
